Paper: PMC11620036 (part 2 of 2)
Gene lists read by software from the paper's tables and supplementary files (Rummagene). Names were converted to human gene symbols, whatever the organism studied; row order is not kept.

Column: mmc1.xlsx-up_and_down_union-上调
Genes (548): A2M, AACS, ABCB10, ABHD12, ABRACL, ACAA2, ACAD9, ACO2, ACOT13, ACSL3, ACSL4, ACTB, ACTN4, ADAM10, ADAM9, ADARB1, ADK, AGAP3, AGPAT3, AHCTF1, AIFM1, AIFM2, ALB, ALDH1A2, ALDH2, ALDH3A1, ALDH3A2, ALDH4A1, ALDH7A1, ALG5, ANP32B, ANXA1, ANXA3, ANXA4, ANXA6, ANXA8, APAF1, APEH, APMAP, APOB, ARG1, ARHGDIB, ARL1, ARL4C, ASAP2, ASL, ASPH, ATAD1, ATAD3A, ATL2, ATL3, ATP10A, ATP13A1, ATP1A1, ATP2A2, ATP2A3, ATP5F1A, ATP5F1B, ATP6AP1, ATP6AP2, ATP6V1E1, ATXN10, AUH, BAIAP2, BAK1, BAZ1B, BCAP31, BCS1L, BDH1, BMP1, BNIP3L, BPNT2, BSG, BTF3, C3, CADM1, CALD1, CALR, CANX, CARHSP1, CAV1, CAVIN1, CBR1, CBR3, CCDC47, CCN1, CCN2, CDS2, CENPE, CERS2, CERS6, CHCHD6, CHMP2A, CHST11, CISD2, CKAP4, CLIC4, CLPP, CLPTM1, CLPTM1L, CLU, CMSS1, CNBP, COG6, COL4A1, COL4A2, COL5A1, COL7A1, COPZ2, COQ9, COX15, COX5A, COX5B, CPD, CS, CTNNB1, CYB5A, CYB5R3, CYC1, D2HGDH, DAB2, DAD1, DARS2, DCTN3, DDOST, DDX39B, DEK, DERA, DGKH, DHRS1, DHX37, DLAT, DLD, DNAJC25, DNMT3A, DPM1, DPY19L1, DPYSL2, DPYSL3, DR1, DST, ECHDC1, EEF1D, EEF1G, EEPD1, EFHD2, EGFR, EMC1, EMC4, EMC7, EMD, EML3, ENO3, EPHA2, EPHX1, EPN2, EPRS1, ERH, ERLIN1, ERMP1, ERN1, ERP29, ESYT2, ETFA, ETFB, F2, F5, FABP4, FADS3, FAF2, FAM114A1, FAM162A, FAM3C, FAR1, FASTKD4, FBLN1, FBXW8, FIS1, FKBP11, FLNC, FN1, FNDC3B, FOSL2, FUNDC2, GABARAPL2, GALK1, GALNT1, GALNT2, GALNT7, GAN, GANAB, GBA1, GCDH, GDI1, GGA2, GJA1, GLCE, GLG1, GLUD1, GMDS, GMPPA, GNAQ, GNB2, GNE, GNG5, GNS, GOLT1B, GORASP2, GOT1, GPD2, GRAMD1A, GRB10, GSTA3, GSTM2, GSTM3, GTF3C5, H2AC21, H3-3A, H3C11, H4C8, HACD3, HACL2, HADHA, HINT1, HIP1R, HM13, HMGCS1, HMOX2, HNRNPUL2, HS2ST1, HSD17B7, HSD17B8, HSPA5, HSPD1, IDH2, IDH3G, IDI1, IQSEC1, IREB2, ITGA5, ITGA7, ITGB1, ITGB5, ITIH4, ITPR1, ITPR3, IVNS1ABP, JARID2, JUP, KATNA1, KDM2A, KDM5A, KLHL22, KRT1, KRT5, KRT78, LAMA5, LBR, LEMD3, LGALS1, LGALS3, LGALS3BP, LMAN1, LMAN2L, LMCD1, LOXL2, LPCAT3, LPGAT1, LRRC8A, LRRC8D, LSS, LYPLA2, MACROH2A2, MAP4K5, MAPK3, MCL1, MCU, MDH2, MID1, MIMS1, MINPP1, MIX23, MKI67, MMP13, MMP14, MPDU1, MRPL16, MRPL21, MRPL22, MRPL58, MT-CO3, MTCH2, MTDH, MYDGF, MYL12A, MYL12B, MYO10, MYO1C, NCAM1, NCF1, NDUFS7, NEK7, NIPSNAP2, NIPSNAP3B, NNT, NPC1, NPM1, NQO1, NSDHL, NTMT1, NUDT3, NUP188, NUTF2, OAT, OCIAD1, OSBPL6, OSBPL8, OSMR, OSTC, OTUB1, P3H1, P4HB, PABPC1, PABPC4, PABPN1, PAK1, PALLD, PARP3, PCBP4, PCCA, PCCB, PCYOX1, PDCD10, PDCD6, PDIA3, PDIA4, PDIA6, PDSS2, PEBP1, PGRMC2, PGS1, PI4KB, PIAS1, PIGQ, PITHD1, PLEKHM2, PLK1, PLOD2, PLXNB2, PNPLA6, POFUT2, POMGNT1, POMP, POR, POU2F1, PPIA, PPM1F, PPP1R7, PPP2CA, PPP3CA, PRDX1, PRDX2, PRDX3, PRKACB, PRKCA, PRUNE1, PSMD10, PTK7, PYCR2, PYCR3, RAB10, RAB13, RAB18, RAB1A, RAB2A, RAB31, RAB4A, RAB6A, RAB8B, RABL3, RANBP1, RAP1B, RASA1, RBBP7, REEP5, RER1, RHOG, RHOT2, RNF126, RNH1, RNPS1, RPA3, RPL14, RPL15, RPL18, RPL27A, RPL34, RPL35, RPL36, RPL4, RPL5, RPL7A, RPN1, RPN2, RPS12, RPS15, RPS15A, RPS20, RPS23, RPS6KA4, RPS8, RRM1, RRM2, RTN3, RTN4, S100A10, S100A11, SACM1L, SAR1A, SAR1B, SDF2L1, SEC11A, SEC22B, SEC24D, SEC31A, SEC61A1, SEC63, SEL1L, SEPTIN5, SERINC3, SERPINE1, SESTD1, SGPL1, SH3BGR, SHMT2, SLAIN2, SLC12A2, SLC1A4, SLC25A1, SLC25A10, SLC25A11, SLC25A22, SLC25A3, SLC25A37, SLC25A4, SLC25A5, SLC27A4, SLC75A1, SMAD3, SMPD4, SMTN, SNRPE, SOD1, SOD2, SPARC, SPCS3, SPRYD7, SQLE, SQOR, SRM, SRPRA, SRPRB, SRSF2, SRSF3, SSNA1, SSR1, SSR3, STK38L, STT3A, STT3B, STX5, STXBP1, SUCLG1, SUMO2, SYNE1, TAF2, TAGLN2, TAPBP, TBL2, TCP1, TES, TFR2, TFRC, TGM2, THBS1, TIMM17A, TIMM23, TIMP2, TINAGL1, TLK2, TM9SF3, TM9SF4, TMCO1, TMED10, TMED2, TMED5, TMED7, TMED9, TMEM106B, TMEM165, TMEM245, TMEM43, TMPO, TMT1B, TMTC3, TMX1, TMX3, TMX4, TOP2A, TOP2B, TOR1AIP1, TOR1AIP2, TPI1, TPM1, TRABD, TRIM47, TSLIG3B, TSPAN6, TUBA1B, TUBB2B, TUBB3, TUBGCP3, TUFM, TUSC3, TUT4, TXNRD1, UBE2D1, UBE2G2, UBR1, UCHL3, UNC119B, UQCRC1, UQCRC2, UQCRH, UTP25, VAPA, VDAC1, VDAC2, VDAC3, VIM, VKORC1L1, WDR46, WFS1, YES1, YME1L1, YWHAE, YWHAG, ZMPSTE24

Column: mmc1.xlsx-up_and_down_union-下调
Genes (291): AAMP, AARSD1, ABITRAM, ABRACL, ACIN1, ACTB, ACTN4, ADI1, ALYREF, ANP32A, ANXA6, APRT, ARHGEF10, ASCC1, BIN1, BSDC1, BTF3, C12orf57, CALM1, CALU, CARHSP1, CASC3, CAVIN1, CBFB, CBX1, CBX3, CBX5, CCDC186, CCDC86, CDC26, CDCA3, CDV3, CDYL, CFAP36, CHAF1A, CHCHD6, CHMP4B, CHTOP, CIRBP, CLTA, CNBP, CNPY2, COA7, COX6B1, CPNE3, CRK, CSTF2, CTSC, CWC15, CYCS, DAB2, DBI, DBN1, DCTN3, DDA1, DEK, DENR, DHFR, DICER1, DNTTIP2, DR1, DUSP9, EEF1B2, EEF1D, EFHD2, EIF1, EIF1AD, EIF2B3, EIF3G, EIF4B, EIF4H, EPHA2, EPRS1, ERH, ERP29, ETHE1, EYA3, FABP4, FDX1, FEM1C, FHL3, FIS1, FKBP2, FKBP3, GALK1, GALK2, GGA2, GLUL, GPX1, GSTM4, GTF2A1, GTF2F1, GTPBP2, GUK1, H1-0, H1-5, H2AC21, H2AZ2, HAGH, HDAC5, HDGF, HDGFL2, HDGFL3, HINT1, HMGA2, HPF1, IDI1, IFRD1, IMPDH2, INPP1, JUND, KALRN, KIF15, KIF20A, KRI1, LAMA5, LGALS1, LIN7C, LMNA, LRRFIP1, LTV1, MAX, MBD2, MBNL1, MCFD2, MDH1, MED21, MESD, MIX23, MPP1, MTPN, MYL12A, MYL6, NAA38, NACA, NDUFB7, NEDD4, NEK7, NHERF1, NIBAN1, NOL7, NPM1, NSFL1C, NUCLEOLIN, NUDC, NUDT3, NUFIP2, NUP37, NUP62, OPTN, P4HB, PA2G4, PABPC1, PABPN1, PARK7, PBDC1, PCBP4, PCNP, PDAP1, PDCD6, PEBP1, PFDN5, PHAX, PHF3, PI4KB, PIAS1, POLE2, POLR2D, POMP, POU2F1, PPAN, PPIA, PPIE, PPM1F, PPM1G, PPP1R14B, PPP1R7, PPP2CA, PRMT1, PSAP, PTMA, PTPN11, PWP1, PYM1, RAN, RANBP1, RBBP7, RBM17, RBM8A, RBPMS, RIOK1, RNASEH2A, RNF126, RNH1, RNPS1, RPA3, RPE, RPF2, RPL13, RPL14, RPL18, RPL23A, RPL27A, RPL28, RPL35, RPL36, RPL4, RPL5, RPL6, RPL7A, RPL7L1, RPLP2, RPS12, RPS15, RPS27L, RPS5, RPS8, RRP7A, RRS1, RSF1, RWDD1, SAFB, SCAF1, SCAF11, SELENOF, SEPTIN5, SERBP1, SETD7, SH3BGR, SKP1, SMAD3, SMARCC1, SMNDC1, SNRPN, SNUPN, SOD1, SOD2, SPAG7, SPTAN1, SRRM1, SRSF1, SRSF2, SRSF3, SRSF4, SRSF5, SRSF9, SSNA1, ST13, STRADA, STRN, SUB1, SUMF2, SUMO2, SUMO3, SURF6, TCEA1, TCP1, TFR2, TGM2, THOC3, TIMM10, TNRC6B, TPD52, TPM1, TPM4, TRIAP1, TSLIG3B, TUBB, TXN, TXNDC9, TXNRD1, UBE2E1, UBE2G1, UBE2L3, UBL7, UBR7, UCHL3, UHRF1, UNC119B, UPB1, UQCRH, UTP3, VIM, WBP11, WIPF1, YBX1, YBX3, YWHAE, ZCCHC3, ZCCHC8, ZRANB2

Column: mmc1.xlsx-Sheet4-SPTAN1
Genes (754): A2M, AACS, AAMP, AARSD1, ABCB10, ABHD12, ABITRAM, ABRACL, ACAA2, ACAD9, ACIN1, ACO2, ACOT13, ACSL3, ACSL4, ACTB, ACTN4, ADAM10, ADAM9, ADARB1, ADI1, ADK, AGAP3, AGPAT3, AHCTF1, AIFM1, AIFM2, ALB, ALDH1A2, ALDH2, ALDH3A1, ALDH3A2, ALDH4A1, ALDH7A1, ALG5, ALYREF, ANP32A, ANP32B, ANXA1, ANXA3, ANXA4, ANXA6, ANXA8, APAF1, APEH, APMAP, APOB, APRT, ARG1, ARHGDIB, ARHGEF10, ARL1, ARL4C, ASAP2, ASCC1, ASL, ASPH, ATAD1, ATAD3A, ATL2, ATL3, ATP10A, ATP13A1, ATP1A1, ATP2A2, ATP2A3, ATP5F1A, ATP5F1B, ATP6AP1, ATP6AP2, ATP6V1E1, ATXN10, AUH, BAIAP2, BAK1, BAZ1B, BCAP31, BCS1L, BDH1, BIN1, BMP1, BNIP3L, BPNT2, BSDC1, BSG, BTF3, C12orf57, C3, CADM1, CALD1, CALM1, CALR, CALU, CANX, CARHSP1, CASC3, CAV1, CAVIN1, CBFB, CBR1, CBR3, CBX1, CBX3, CBX5, CCDC186, CCDC47, CCDC86, CCN1, CCN2, CDC26, CDCA3, CDS2, CDV3, CDYL, CENPE, CERS2, CERS6, CFAP36, CHAF1A, CHCHD6, CHMP2A, CHMP4B, CHST11, CHTOP, CIRBP, CISD2, CKAP4, CLIC4, CLPP, CLPTM1, CLPTM1L, CLTA, CLU, CMSS1, CNBP, CNPY2, COA7, COG6, COL4A1, COL4A2, COL5A1, COL7A1, COPZ2, COQ9, COX15, COX5A, COX5B, COX6B1, CPD, CPNE3, CRK, CS, CSTF2, CTNNB1, CTSC, CWC15, CYB5A, CYB5R3, CYC1, CYCS, D2HGDH, DAB2, DAD1, DARS2, DBI, DBN1, DCTN3, DDA1, DDOST, DDX39B, DEK, DENR, DERA, DGKH, DHFR, DHRS1, DHX37, DICER1, DLAT, DLD, DNAJC25, DNMT3A, DNTTIP2, DPM1, DPY19L1, DPYSL2, DPYSL3, DR1, DST, DUSP9, ECHDC1, EEF1B2, EEF1D, EEF1G, EEPD1, EFHD2, EGFR, EIF1, EIF1AD, EIF2B3, EIF3G, EIF4B, EIF4H, EMC1, EMC4, EMC7, EMD, EML3, ENO3, EPHA2, EPHX1, EPN2, EPRS1, ERH, ERLIN1, ERMP1, ERN1, ERP29, ESYT2, ETFA, ETFB, ETHE1, EYA3, F2, F5, FABP4, FADS3, FAF2, FAM114A1, FAM162A, FAM3C, FAR1, FASTKD4, FBLN1, FBXW8, FDX1, FEM1C, FHL3, FIS1, FKBP11, FKBP2, FKBP3, FLNC, FN1, FNDC3B, FOSL2, FUNDC2, GABARAPL2, GALK1, GALK2, GALNT1, GALNT2, GALNT7, GAN, GANAB, GBA1, GCDH, GDI1, GGA2, GJA1, GLCE, GLG1, GLUD1, GLUL, GMDS, GMPPA, GNAQ, GNB2, GNE, GNG5, GNS, GOLT1B, GORASP2, GOT1, GPD2, GPX1, GRAMD1A, GRB10, GSTA3, GSTM2, GSTM3, GSTM4, GTF2A1, GTF2F1, GTF3C5, GTPBP2, GUK1, H1-0, H1-5, H2AC21, H2AZ2, H3-3A, H3C11, H4C8, HACD3, HACL2, HADHA, HAGH, HDAC5, HDGF, HDGFL2, HDGFL3, HINT1, HIP1R, HM13, HMGA2, HMGCS1, HMOX2, HNRNPUL2, HPF1, HS2ST1, HSD17B7, HSD17B8, HSPA5, HSPD1, IDH2, IDH3G, IDI1, IFRD1, IMPDH2, INPP1, IQSEC1, IREB2, ITGA5, ITGA7, ITGB1, ITGB5, ITIH4, ITPR1, ITPR3, IVNS1ABP, JARID2, JUND, JUP, KALRN, KATNA1, KDM2A, KDM5A, KIF15, KIF20A, KLHL22, KRI1, KRT1, KRT5, KRT78, LAMA5, LBR, LEMD3, LGALS1, LGALS3, LGALS3BP, LIN7C, LMAN1, LMAN2L, LMCD1, LMNA, LOXL2, LPCAT3, LPGAT1, LRRC8A, LRRC8D, LRRFIP1, LSS, LTV1, LYPLA2, MACROH2A2, MAP4K5, MAPK3, MAX, MBD2, MBNL1, MCFD2, MCL1, MCU, MDH1, MDH2, MED21, MESD, MID1, MIMS1, MINPP1, MIX23, MKI67, MMP13, MMP14, MPDU1, MPP1, MRPL16, MRPL21, MRPL22, MRPL58, MT-CO3, MTCH2, MTDH, MTPN, MYDGF, MYL12A, MYL12B, MYL6, MYO10, MYO1C, NAA38, NACA, NCAM1, NCF1, NDUFB7, NDUFS7, NEDD4, NEK7, NHERF1, NIBAN1, NIPSNAP2, NIPSNAP3B, NNT, NOL7, NPC1, NPM1, NQO1, NSDHL, NSFL1C, NTMT1, NUCLEOLIN, NUDC, NUDT3, NUFIP2, NUP188, NUP37, NUP62, NUTF2, OAT, OCIAD1, OPTN, OSBPL6, OSBPL8, OSMR, OSTC, OTUB1, P3H1, P4HB, PA2G4, PABPC1, PABPC4, PABPN1, PAK1, PALLD, PARK7, PARP3, PBDC1, PCBP4, PCCA, PCCB, PCNP, PCYOX1, PDAP1, PDCD10, PDCD6, PDIA3, PDIA4, PDIA6, PDSS2, PEBP1, PFDN5, PGRMC2, PGS1, PHAX, PHF3, PI4KB, PIAS1, PIGQ, PITHD1, PLEKHM2, PLK1, PLOD2, PLXNB2, PNPLA6, POFUT2, POLE2, POLR2D, POMGNT1, POMP, POR, POU2F1, PPAN, PPIA, PPIE, PPM1F, PPM1G, PPP1R14B, PPP1R7, PPP2CA, PPP3CA, PRDX1, PRDX2, PRDX3, PRKACB, PRKCA, PRMT1, PRUNE1, PSAP, PSMD10, PTK7, PTMA, PTPN11, PWP1, PYCR2, PYCR3, PYM1, RAB10, RAB13, RAB18, RAB1A, RAB2A, RAB31, RAB4A, RAB6A, RAB8B, RABL3, RAN, RANBP1, RAP1B, RASA1, RBBP7, RBM17, RBM8A, RBPMS, REEP5, RER1, RHOG, RHOT2, RIOK1, RNASEH2A, RNF126, RNH1, RNPS1, RPA3, RPE, RPF2, RPL13, RPL14, RPL15, RPL18, RPL23A, RPL27A, RPL28, RPL34, RPL35, RPL36, RPL4, RPL5, RPL6, RPL7A, RPL7L1, RPLP2, RPN1, RPN2, RPS12, RPS15, RPS15A, RPS20, RPS23, RPS27L, RPS5, RPS6KA4, RPS8, RRM1, RRM2, RRP7A, RRS1, RSF1, RTN3, RTN4, RWDD1, S100A10, S100A11, SACM1L, SAFB, SAR1A, SAR1B, SCAF1, SCAF11, SDF2L1, SEC11A, SEC22B, SEC24D, SEC31A, SEC61A1, SEC63, SEL1L, SELENOF, SEPTIN5, SERBP1, SERINC3, SERPINE1, SESTD1, SETD7, SGPL1, SH3BGR, SHMT2, SKP1, SLAIN2, SLC12A2, SLC1A4, SLC25A1, SLC25A10, SLC25A11, SLC25A22, SLC25A3, SLC25A37, SLC25A4, SLC25A5, SLC27A4, SLC75A1, SMAD3, SMARCC1, SMNDC1, SMPD4, SMTN, SNRPE, SNRPN, SNUPN, SOD1, SOD2, SPAG7, SPARC, SPCS3, SPRYD7, SQLE, SQOR, SRM, SRPRA, SRPRB, SRRM1, SRSF1, SRSF2, SRSF3, SRSF4, SRSF5, SRSF9, SSNA1, SSR1, SSR3, ST13, STK38L, STRADA, STRN, STT3A, STT3B, STX5, STXBP1, SUB1, SUCLG1, SUMF2, SUMO2, SUMO3, SURF6, SYNE1, TAF2, TAGLN2, TAPBP, TBL2, TCEA1, TCP1, TES, TFR2, TFRC, TGM2, THBS1, THOC3, TIMM10, TIMM17A, TIMM23, TIMP2, TINAGL1, TLK2, TM9SF3, TM9SF4, TMCO1, TMED10, TMED2, TMED5, TMED7, TMED9, TMEM106B, TMEM165, TMEM245, TMEM43, TMPO, TMT1B, TMTC3, TMX1, TMX3, TMX4, TNRC6B, TOP2A, TOP2B, TOR1AIP1, TOR1AIP2, TPD52, TPI1, TPM1, TPM4, TRABD, TRIAP1, TRIM47, TSLIG3B, TSPAN6, TUBA1B, TUBB, TUBB2B, TUBB3, TUBGCP3, TUFM, TUSC3, TUT4, TXN, TXNDC9, TXNRD1, UBE2D1, UBE2E1, UBE2G1, UBE2G2, UBE2L3, UBL7, UBR1, UBR7, UCHL3, UHRF1, UNC119B, UPB1, UQCRC1, UQCRC2, UQCRH, UTP25, UTP3, VAPA, VDAC1, VDAC2, VDAC3, VIM, VKORC1L1, WBP11, WDR46, WFS1, WIPF1, YBX1, YBX3, YES1, YME1L1, YWHAE, YWHAG, ZCCHC3, ZCCHC8, ZMPSTE24, ZRANB2
